Gene lists read by software from the paper's tables and supplementary files (Rummagene). Names were converted to human gene symbols, whatever the organism studied; row order is not kept.

Genes (10): BTC, EFNA1, EGF, EREG, FGF1, FGF2, HGF, HRG, INS, KITLG
Column: 1741-7007-12-20-S2.xlsx-Table_S2-Unnamed_1; 1741-7007-12-20-S1.xlsx-Ligands-Abbreviation
Caption: mutations in signaling proteins, or, in the case of cells expressing high levels of ErbB**2**  Additional file 2: Table S2Connections between ligands and receptors  Click here for file

Paper: PMC4234128
